Gene lists read by software from the paper's tables and supplementary files (Rummagene). Names were converted to human gene symbols, whatever the organism studied; row order is not kept.

Genes (12): AFP TP53 CDKN1B RB1 BCL2 CDKN2A PTEN KRT19 AXIN1 CCND1 CTNNB1 MET
Column: Table_1.DOCX-0-Gene
Caption: Click here for additional data file

Paper: PMC5225101
